Paper: PMC9076851
Source: Rummagene, which extracts columns of genes from supplementary tables. Genes are given as human symbols even where the study used another organism, and not in the table's order.

Column: 41598_2022_Article_10769.nxml--Gene_name
Caption: 3B. The edgecount of each node in the PPI network was shown in Table **2**  The edgecounts of the targets in the PPI networkHDAC4BCL2A1TLR9TOP1AKR1B1MIFBCL2MMP8ADORA2ARPS6KA3LGALS4MGAMPTGS1ADAADORA3SELLMMP12EDNRAMGEA5P2RY2TYRGLP1RNR2F2PSEN2GBAPNPSLC6A3PYGMPTPN2S1PR2DYRK1ACA2CYP2D6SLC5A1NCSTNATICCYP1A2CA1ALOX12ICMTGAAPSENENADH1AFUCA1MAGGPR35
Genes (47): NOS3 NOS2 DNMT1 MMP7 TNF JUN SOD1 MMP3 MAPK14 VEGFA FYN ESR1 RELA MAPK3 PLAT MMP9 SELP CDK2 MCL1 HSP90AA1 MMP2 HSPA5 MAPK1 CASP3 SELE IL6 TP53 SIRT1 PIK3CA IGFBP3 MMP13 LGALS3 MMP1 CCNA2 VCAM1 EGFR SIRT2 PTPN11 GSK3B CASP9 IL1B AKT1 BCL2L1 PTPN1 PTGS2 NOS1 HRAS

Column: 41598_2022_Article_10769.nxml--Gene_name_1
Genes (46): MIF RPS6KA3 HDAC4 ATIC GAA ADH1A ADORA3 PSEN2 NCSTN BCL2A1 PNP SLC6A3 FUCA1 CA1 ADA ICMT PTGS1 MGAM OGA PYGM TLR9 MAG GBA1 GPR35 PTPN2 SELL AKR1B1 CA2 DYRK1A ALOX12 TOP1 EDNRA MMP8 CYP2D6 BCL2 LGALS4 PSENEN MMP12 SLC5A1 TYR GLP1R P2RY2 ADORA2A S1PR2 NR2F2 CYP1A2
